Gene lists read by software from the paper's tables and supplementary files (Rummagene). Names were converted to human gene symbols, whatever the organism studied; row order is not kept.

Genes (13): TWIST1, ZEB1, CDH1, LMNB1, ACTB, TBP, KLK6, ZEB2, SNAI1, SNAI2, CDH2, FN1, VIM
Column: 12943_2015_381_MOESM5_ESM.docx-0-Gene_Symbol

Paper: PMC4437453
